Paper: PMC13794985
Source: Rummagene, which extracts columns of genes from supplementary tables. Genes are given as human symbols even where the study used another organism, and not in the table's order.

Column: v1.xml-Table_3-ID
Genes (6): C2 C3 C4A C5 C6 C7
